Source: Rummagene, which extracts columns of genes from supplementary tables. Genes are given as human symbols even where the study used another organism, and not in the table's order.

Genes (15): CTRL, ALB, CTRB2, PDIA2, FGG, SST, CEL, HS6ST2, CTRC, CPB1, DNASE1, CPA5, CLPS, CPA1, FGB
Column: fgene-12-628041.nxml--Gene_name
Caption: in green monochromatic light biostimulation treatments in comparison with full dark groups during incubation (**Table 3**)  Gene networks from the 18 shared differentially expressed genes for monochromatic green light biostimulation groups converted to human orthologous genesFGBHS6ST2CPA1LBFABPPIT54DNASE1FGGALBSSTCPA5CELCPB1CTRLCTRCCTRB2CLPSPDIA2LOC101749216

Paper: PMC8173116
